Paper: PMC12872741
Gene lists read by software from the paper's tables and supplementary files (Rummagene). Names were converted to human gene symbols, whatever the organism studied; row order is not kept.

Column: Supplementaryfile1.docx-1-Batch_number
Genes (18): FAU, PSMD1, RPS13, RPS15, RPS16, RPS17, RPS18, RPS19, RPS20, RPS21, RPS23, RPS24, RPS25, RPS26, RPS27, RPS28, RPS29, RPS5
